Paper: PMC9250136
Source: Rummagene, which extracts columns of genes from supplementary tables. Genes are given as human symbols even where the study used another organism, and not in the table's order.

Column: FSB2-36-0.nxml--Protein
Caption: Figure 1. Half of these mice had been injected with GH twice daily from **2**  Collection of statistical resultsUCP1iNOSARG1GPLD1BDNFDCXFNDC5
Genes (6): UCP1, ARG1, BDNF, GPLD1, DCX, FNDC5
